Paper: PMC8749905
Gene lists read by software from the paper's tables and supplementary files (Rummagene). Names were converted to human gene symbols, whatever the organism studied; row order is not kept.

Column: f1000research-10-78631.nxml--Gene
Caption: based on the existence of relevant novel splicing events in disease related genes ( **Table 1**)  A list of the cases and controls used within this study to validate Slinker.The GTEX samples were used as controls for the COL6A1, POMGNT1, RYR1, and NEB genes. The B-ALL20_7 and B-ALL9_4 samples were validated through Multiplex-ligation dependent probe amplification (MLPA) to not contain IKZF1 deletions and were used as controls against samples that were validated to have DEL4-7, DEL2-7, and DEL4-8COL6A1POMGNT1( Cummings et al. 2017)RYR1NEBIKZF1Multiple
Genes (5): COL6A1 IKZF1 NEB POMGNT1 RYR1
